Gene lists read by software from the paper's tables and supplementary files (Rummagene). Names were converted to human gene symbols, whatever the organism studied; row order is not kept.

Genes (812): AAK1, AASDHPPT, ABCA7, ABCC5, ABHD1, ABHD14A, ABHD16A, ABL2, ACADVL, ACBD4, ACTN3, ACY1, ACYP1, ADD2, ADGRE5, ADPRH, ADRA1A, AGBL5, AIF1, AKAP9, AKT1S1, ALDOA, ALG14, ALG9, ALMS1, AMBRA1, AMDHD2, ANAPC15, ANKRD1, ANKRD24, ANKRD42, ANKRD50, ANKS1A, ANPEP, ANXA11, ANXA9, AP4M1, APBB1, ARAP3, ARF1, ARF4, ARHGAP26, ARHGAP28, ARHGAP33, ARHGEF18, ARID3C, ARID5A, ARL16, ARMC7, ARMCX1, ARMCX2, ARRB2, ARRDC1, ARRDC4, AS3MT, ASAP1, ASB1, ASB7, ASTE1, ATF7IP2, ATG101, ATG2A, ATG7, ATP5F1C, ATP5F1E, ATP6V0A2, ATRX, ATXN2L, ATXN7, ATXN7L3, B3GAT3, B4GALT3, BACH1, BARX1, BAZ2A, BBIP1, BBS9, BCAP31, BCL2L11, BEND7, BEST4, BET1L, BGLAP, BGN, BMF, BMP4, BOK, BORA, BORCS6, BRCA1, BRD1, BRD2, BRD4, BRPF1, BSCL2, BTN2A2, C1QTNF12, C1QTNF2, CA10, CALCB, CALU, CAMK2N2, CAPN12, CARM1, CASTOR1, CBARP, CC2D1A, CCDC14, CCDC15, CCER2, CCND3, CCNH, CCNL2, CCNT2, CCT5, CD151, CD19, CD55, CD74, CDC25B, CDC42BPB, CDC45, CDK11B, CDK12, CDK5, CELF1, CELF2, CEMIP, CENPX, CEP104, CEP152, CEP170, CEP72, CFAP100, CH25H, CHD5, CHD7, CHD8, CHEK2, CHRD, CIAO1, CIRBP, CLCN2, CLIP3, CLK4, CLN3, CLPB, CLYBL, CNNM3, CNOT3, CNPPD1, COASY, COL16A1, COMMD7, CPED1, CPSF4, CPXM1, CRAT, CREBZF, CRHR1, CRIP2, CRTC2, CRY1, CRYAB, CSK, CTNNB1, CTNS, CTRL, CTSF, CTU2, CUL7, CUL9, CWF19L1, CYB561, CYLD, DAB2, DAPK1, DCK, DCP1B, DCTN3, DDX11, DELE1, DENND6B, DGAT1, DGKA, DHODH, DHX30, DHX9, DICER1, DIP2C, DLGAP4, DLK1, DLX4, DMAP1, DMPK, DMTF1, DNASE1, DOC2A, DPF2, DPY19L1, DRAP1, DRC12, DTX3, DVL1, DVL3, DYRK1B, EBF4, ECM1, EHBP1L1, EIF3H, EIF3K, EIF3L, EIF4G1, EIF5A, EIF5A2, ELF3, ELMO2, ELOF1, ENGASE, ENOSF1, EP400, EPN2, ERBB2, ERC2, ERCC2, ESCO1, ESPN, ESRP2, ETAA1, ETV4, EWSR1, EXOC1, EYA1, FAM110A, FAM120B, FAM135A, FAM20B, FAM221B, FAM234A, FAM50A, FANCA, FARP2, FARSA, FBRSL1, FBXL19, FBXO6, FBXW7, FCHO1, FDPS, FES, FHIP2B, FKRP, FLAD1, FLNA, FLNC, FLOT1, FNBP1L, FOLR1, FOXF1, FOXH1, FRRS1L, FURIN, FXR1, GAK, GANAB, GANC, GARIN1B, GATD1, GCDH, GGNBP2, GHDC, GID8, GIGYF1, GIPR, GLI1, GLIS3, GMNN, GNAT1, GNB3, GNPTAB, GNPTG, GP9, GPANK1, GPD2, GPR173, GPR176, GPR85, GPRIN1, GPS1, GPT, GRK2, GRPEL2, GTPBP3, GUCA1A, HAAO, HARS1, HAX1, HDAC10, HELZ, HESX1, HFE, HFM1, HGS, HNRNPA2B1, HNRNPC, HNRNPDL, HNRNPLL, HNRNPM, HOOK2, HOXA1, HOXA10, HOXA3, HOXC4, HPN, HSF1, HSPA12B, HSPA5, HVCN1, HYOU1, ICE2, IDH1, IDH3G, IFI44L, IGSF9, IL1A, ILF3, ILK, ING4, ING5, INPP5E, INPP5K, INTS11, INTS6L, INVS, ITFG2, ITGAL, ITGAM, JADE2, JAG1, KANK2, KANK3, KATNB1, KCND1, KCTD16, KCTD6, KDM2B, KIAA0408, KIF12, KIF20A, KIF3C, KLC2, KLF4, KLHDC2, KLHL17, KLHL18, KLHL8, KMT2E, KMT5C, KRTCAP3, LAMA5, LAMC2, LAMTOR3, LARGE2, LDLR, LENG8, LFNG, LGALS8, LHX9, LIG3, LIMS2, LIN37, LMBR1L, LMF2, LMO7, LRCH4, LRP10, LRRC59, LTB, LTBP2, LTO1, LUC7L, LUC7L3, LZTS3, MAB21L3, MAEA, MAGED1, MAN2A2, MANBAL, MAP2K3, MAP2K7, MAP3K12, MAP7D1, MAPK11, MAPK8IP3, MAPT, MARS2, MASP1, MATCAP2, MBD1, MBTD1, MCOLN1, MCRS1, MEAK7, MED1, METTL16, MEX3B, MGAM2, MIB2, MICAL1, MKI67, MMP11, MMP14, MNMIP1, MPHOSPH8, MPND, MROH1, MRPS30, MRTO4, MST1, MST1R, MTCP1, MTERF3, MTF2, MTFR1, MTG1, MTHFD1, MTHFSD, MUS81, MXD3, MYBBP1A, MYH7B, MYL6, MYLIP, MYO1C, MYOZ1, MYSM1, NADK, NBEAL2, NCLN, NDOR1, NDUFB11, NDUFS7, NEIL1, NEMP2, NFAT5, NIF3L1, NKTR, NMNAT1, NOXA1, NOXRED1, NSD1, NSD2, NSMF, NT5C, NUBP2, NUDT13, NUDT17, NUDT22, NUP188, NYAP1, OBSL1, ODAD1, OSGEPL1, P2RX6, P2RY6, P3H1, PAF1, PAN2, PCIF1, PCNX3, PDCD2L, PDE4C, PDF, PDLIM7, PDPR, PEX10, PFKFB3, PGAM2, PGAP1, PGAP6, PHTF1, PHYKPL, PIDD1, PIF1, PIGA, PIGQ, PIGV, PIK3IP1, PIP4K2C, PITRM1, PJA1, PLA2G6, PLAGL1, PLCG1, PLEK, PLEKHA5, PLEKHD1, PLEKHG4, PLEKHN1, PLOD3, PLSCR3, PLXNB2, PLXND1, PNKP, POLA2, POLD1, POLM, POLR3D, POLRMT, POMGNT1, POU2AF3, POU2F2, PPM1J, PPP1R12B, PPP1R12C, PPP1R16A, PPP2R5D, PPP3CB, PRCP, PRDM15, PROM1, PRPF40B, PRR22, PRRT2, PRRT4, PRXL2B, PSMB6, PSMC5, PTBP1, PTCD3, PTGER1, PTGIS, PTPA, PTPDC1, PTPN11, PTPN23, PTPRF, PUSL1, PWWP2A, PWWP3B, PYCR1, PYROXD2, RAB40B, RAB9A, RABEP2, RAD52, RALGAPA1, RAPGEF3, RASA3, RASGEF1B, RASSF1, RASSF7, RBM10, RBM12B, RBM23, RBM26, RBM39, RBMX, RBPMS2, RCC1, RCCD1, RCE1, RCOR3, REC8, RECQL4, REPIN1, REXO1, RFNG, RGS19, RGS7BP, RHBDF1, RHBDL1, RHCG, RHOF, RIBC1, RIMKLB, RIPOR1, RMND5A, RNASEH2A, RNASEH2B, RNF123, RNF167, RNF169, RNF214, RNF223, RNF6, RPGR, RPL13, RPL13A, RPRD2, RPS29, RPUSD1, RRBP1, RRP7A, RTN4, RTP4, RTTN, RUNDC3A, RWDD4, S100PBP, SAMD10, SAMD4B, SCAP, SCARF1, SCML1, SCN3B, SDR39U1, SELENBP1, SEMA6C, SEPTIN8, SESN2, SETDB2, SETX, SGK2, SGSM2, SH3BP2, SH3YL1, SHARPIN, SIRT7, SLC10A3, SLC25A14, SLC25A29, SLC26A1, SLC27A1, SLC27A4, SLC2A4RG, SLC30A6, SLC37A4, SLC39A3, SLC4A11, SLC7A4, SLCO4A1, SMARCC2, SNAPC1, SNAPIN, SNCB, SNRK, SNRPN, SNX16, SNX32, SNX9, SORBS1, SPACA9, SPAG7, SPECC1L, SPINT1, SPRYD3, SPSB3, SREK1, SRM, SRPRA, SRRM1, SRSF10, SRSF4, SS18L1, STAC2, STARD6, STIL, STK25, STK4, STN1, STOML1, STRADA, STRN4, SUGP2, SUPT16H, SUV39H1, SYCP2, SYNCRIP, SYVN1, TAB2, TAF1D, TAF8, TANGO2, TAOK2, TAP2, TASOR2, TBC1D17, TBL3, TBXA2R, TCEA2, TCIRG1, TCN2, TCTN1, TECR, TELO2, TENT2, TFAP2A, TFDP1, TIAL1, TIMM22, TIRAP, TJAP1, TLCD1, TLCD2, TLN1, TMBIM6, TMEM106C, TMEM120B, TMEM145, TMEM161A, TMEM214, TMEM259, TMEM266, TMEM59L, TMEM9, TMEM94, TMX2, TNFRSF18, TNFRSF25, TNK2, TNNI3, TNNT1, TPM1, TRA2A, TRAF3, TRAF3IP2, TRAPPC2L, TRDMT1, TRIM23, TRIM28, TRIM38, TRIM41, TRIP12, TROAP, TRPV2, TSC2, TSPAN2, TSPAN32, TSR3, TSTD2, TTC31, TTLL3, TTYH1, TUBGCP6, TULP3, TXLNG, UBAP2, UBE2I, UBE3A, UBN1, UBTF, UIMC1, ULK3, UNC45A, UNC5B, UNK, USF2, USP16, USP19, USP2, USP5, VASP, VDR, VENTX, VEZF1, VPS4A, VPS52, VPS9D1, VSIG10, VWA1, WDR62, WDR76, WDR90, WNT10B, XBP1, XPC, XPO1, XRCC1, YIPF2, YJU2B, ZBED5, ZBTB17, ZBTB20, ZBTB25, ZBTB26, ZBTB35, ZBTB38, ZC2HC1C, ZC3H11A, ZC3H3, ZC3HAV1, ZDHHC1, ZFYVE21, ZFYVE28, ZMYM1, ZNF142, ZNF182, ZNF184, ZNF207, ZNF239, ZNF260, ZNF263, ZNF335, ZNF341, ZNF354A, ZNF438, ZNF446, ZNF470, ZNF496, ZNF512B, ZNF518A, ZNF644, ZNF654, ZNF655, ZNF668, ZNF692, ZNF711, ZNF800, ZNF821, ZNF862, ZZZ3
Column: Table_2.XLS-RI-Unnamed_2
Caption: The SE events corresponding to genes were identified  Click here for additional data file

Paper: PMC9523697 (part 3 of 3)
